Gene lists read by software from the paper's tables and supplementary files (Rummagene). Names were converted to human gene symbols, whatever the organism studied; row order is not kept.

Genes (17): FAS FGF21 FOXO1 GCGR HNF4A HPRT1 IRF5 PCK2 RPLP0 SCD SERPINE1 SIRT1 SLC2A2 SLC2A4 SREBF1 TBP TXNIP
Column: main.nxml--Target
Caption: Additionally, qPCR was performed for other target genes using Taqman assays (**Table 1**)  Gene expression targets for Liver-ChREBP KO miceSREBP1MondoARPLP0ACCSIRT1SCD1PEPCKHPRTGCGRTXNIPFASTBPHNF4AIRF5LXRαIL1βTRβFOXO1GLUT4PPARαFGF21GLUT2TNFαPAI-1

Paper: PMC5681238
